Source: Rummagene, which extracts columns of genes from supplementary tables. Genes are given as human symbols even where the study used another organism, and not in the table's order.

Genes (10): ADH1B AQP12B TNNI3 PAEP C16orf89 IL37 FXYD1 CST2 CST4 SPDYC
Column: cancers-17-03291.nxml-Table_2-Gene; cancers-17-03291.nxml-Table_3-Gene; cancers-17-03291.nxml-Table_4-Gene

Genes (29): APCS ACP1 FOXK2 RASGEF1C MATN2 SERPINA10 FXYD1 CADM3 TNNI3 KNG1 SORCS1 BCL2 RCBTB2 F10 ALB SOX10 GFRA1 XPO5 GC ILF3 ADH1B CCT6A PHYHIP NRXN1 SYBU SMPD4 PTH1R ORM2 AHSG
Column: cancers-17-03291.nxml-Table_5-Gene

Paper: PMC12562405
